Gene lists read by software from the paper's tables and supplementary files (Rummagene). Names were converted to human gene symbols, whatever the organism studied; row order is not kept.

Genes (11): ANPEP, NT5E, PECAM1, ITGB1, CD44, CD34, KIT, PTPRC, MME, THY1, VCAM1
Column: ar2116.nxml--Unnamed_1
Caption: is whether MSCs isolated from different tissues are identifiable by the same immunophenotype. Table **1**  Surface antigens commonly identified during isolation of mesenchymal stem cells (MSCs)Surface antigenaStro-1CD13CD29CD44CD73CD105CD106CD11bCD31CD34CD45CD117Sca-1CD10CD90Flk-1

Paper: PMC1860068
